Paper: PMC7131892 (part 78 of 222)
Gene lists read by software from the paper's tables and supplementary files (Rummagene). Names were converted to human gene symbols, whatever the organism studied; row order is not kept.

Column: NIHMS1554664-supplement-Sup_DataSet_4.xlsx-GO_ADHD_AB-Unnamed_114
Genes (55): ANK3, ASXL2, ATF6, BBS1, BMP4, C1QL1, CBL, CDCA3, CFL2, CHD4, CRYGA, DGKI, DLC1, DNAL1, DSTYK, DTX3L, EPB41L5, FOXO1, FOXO3, FRS2, GABARAP, GLS, GPC2, ITGB1, KCNMB4, MAPK8IP3, MORF4L1, MRM2, MYH2, PEX19, PRKAA1, PRKAG1, PTK7, PTTG1IP, RAB38, RHOT1, RPL27, RPL5, RRP1B, SKI, SMAD5, SOX9, SRF, STMN1, TBX3, TFR2, TNFRSF4, TOR1A, TRAPPC9, UMOD, VPS39, WBP2, XPOT, ZCRB1, ZFHX3

Column: NIHMS1554664-supplement-Sup_DataSet_4.xlsx-GO_ADHD_AB-Unnamed_115
Genes (55): ABTB3, ACVR1, ADAR, ADGRB3, AGAP1, AGT, AKAP6, ARL6, ASCL1, CCNA2, CERT1, CHP1, CNST, COG7, CRIPT, CXCL12, DYNC2I1, FBXO22, GAPVD1, GLE1, HDAC2, KIF12, KIF5B, KL, KLF7, LRPAP1, LRRC4B, MAPT, NASP, NCOA7, NEDD9, NEK2, NLGN1, PAX8, PDPK1, PDZK1, PECR, POLR2G, PPFIA1, PRKD1, RECK, SKOR2, SLC45A3, SNRPF, SNX21, SOX14, SOX9, SRF, STX3, TBC1D14, TBC1D20, TBK1, TRPV4, VEGFC, ZC3H13

Column: NIHMS1554664-supplement-Sup_DataSet_4.xlsx-GO_ADHD_AB-Unnamed_116
Genes (54): ADAM17, ARHGAP27, ATP6V1G1, CACUL1, CAMLG, CDH23, CDKN1B, CLIC5, CLTB, CRB1, CTNNB1, DLG4, DNAI2, EEF1AKMT3, EIF2B2, F2RL3, FAM161A, FGF7, GLUL, H4C16, HEY2, HNRNPA1L2, HOMER1, HSPH1, IFT22, IL23R, IPO4, ITGA4, KIF14, KMT5C, KYNU, MED1, MYOCD, NPHP3, PAX8, PCDH7, PDE4D, PPARD, PRKD1, RAB22A, RAB31, RFTN2, RNF8, SALL3, SCO1, SGSM1, SHOX2, SPINK4, TAL1, TNS4, TRIM32, USP53, USP7, XPOT

Column: NIHMS1554664-supplement-Sup_DataSet_4.xlsx-GO_ADHD_AB-Unnamed_117
Genes (54): ADORA1, AGT, AKAP9, ARRB2, ATP5F1A, BAZ1A, CAMSAP2, CBLIF, CCDC50, CDK10, CNGB3, COMMD6, CRK, CYP1A2, DNAH12, DPF2, DSCC1, EPHB2, ESRRB, FLOT2, GIPC1, GPD1L, GZF1, HNRNPH1, IL10, KIF18A, LARS1, LMTK2, MAN2A1, MAPK14, METTL8, MICU1, MTRF1, MXRA8, MYO1B, NCOR2, NSG1, NUP155, OTX1, PCYOX1, PGLYRP4, PMEPA1, PTPN6, RGS12, RNF113B, ROBO1, SKP2, STING1, TBC1D10C, TBC1D21, THBS4, VASP, WNT10B, WNT5A

Column: NIHMS1554664-supplement-Sup_DataSet_4.xlsx-GO_ADHD_AB-Unnamed_118
Genes (54): ABR, ANXA1, BAIAP2L2, BFSP2, BMP2, CAMK1, CCL7, CCNG1, CDK5, CHRNB1, CTCFL, CXCL8, DHX38, DNAH7, ETF1, GAD2, GATA4, GMNN, GZF1, HDAC2, HES1, IFI16, IFT81, ITGAM, ITIH5, KCNA2, KIF13A, KLC2, MEN1, MYO5C, MYOCD, NSG2, NUS1, PLA2R1, PPP1CC, PRKCI, PRKG1, PRPF40A, PTPN22, RRAS2, S100A9, SASH1, SCP2, SMAD4, SMAD5, SPARC, STAMBP, SUPT7L, TBC1D16, TBC1D2B, TNIP1, TOP1, UBASH3B, WNT6

Column: NIHMS1554664-supplement-Sup_DataSet_4.xlsx-GO_ADHD_AB-Unnamed_119
Genes (54): ALCAM, ANGPT1, AURKB, B9D2, BLM, BMP2, C4BPA, CCL1, CD36, CENPW, CNKSR3, COX18, DDN, DHX34, DLX2, ENY2, EYA4, FGF1, FGF12, GATA6, HDAC11, HNRNPF, IFT57, KALRN, KIF1C, KLF4, KPNA4, LAMB2, LRP4, MAPK14, MBD2, MECR, MTRR, MYO7A, NECTIN2, NEK6, NIBAN2, PAIP2, PDGFRB, PLB1, PRDM16, RAB17, RHOH, SBK1, SGCD, STX8, SYK, TBC1D16, TXNL4B, UCHL1, USP12, WNK4, YWHAQ, ZNF431

Column: NIHMS1554664-supplement-Sup_DataSet_4.xlsx-GO_ADHD_AB-Unnamed_120
Genes (54): ACVR2B, ADGRB3, AKAP13, ANXA1, ANXA4, ARL6, ATP8B3, BAG4, C4BPB, CCDC40, CCN3, CDH2, CENPW, DNAAF11, DNHD1, DTX3L, EIF4A3, EXOC2, FXYD2, GGA3, GLIS2, GNMT, GPSM1, HAO2, HEY2, HNRNPK, INO80C, INVS, LRRK2, MDFI, MIP, NKX6-1, NR3C1, OVOL2, PDE2A, PRKCA, PRRT2, RAB43, RALGAPA1, RAX2, RPL9, SERP1, SHCBP1, SPATA13, SUPT4H1, TAF12, TBCC, THY1, TNNC1, TOR1A, UBAC2, VAX2, XCL1, YWHAE

Column: NIHMS1554664-supplement-Sup_DataSet_4.xlsx-GO_ADHD_AB-Unnamed_121
Genes (53): ABCA12, APPL2, ARHGAP1, ATP6V1B1, CACNG2, CAMP, CCDC93, CGN, CLDN20, CLU, COL5A1, COPS5, DNAH2, DNAL1, EPB41L5, EPHA7, FIBP, FOXP1, GHR, KCNK1, KIF1A, KIF23, KIF25, KLF15, LMOD2, LRRK2, MKKS, MYOF, NBEA, NHERF1, NT5C1A, OTULIN, PELI1, PI3, PITPNA, PLXNB1, RAB8A, ROBO2, RPS14, SCAF8, SIX1, SLC6A1, SMC4, SNRPB, STK31, STXBP1, TBP, TES, TNFRSF14, TXNL4A, USP30, WNT5A, WNT7A

Column: NIHMS1554664-supplement-Sup_DataSet_4.xlsx-GO_ADHD_AB-Unnamed_122
Genes (53): ACTL6A, ACTR8, ACVR1, ATAD1, BBS1, BCL2, CACNA1D, CDK5, CHMP2A, CIB1, CXCL13, DSCAM, DYNLT2, EGFR, FGFBP3, GJA10, GOLT1A, GREM1, HES1, IPO4, KMO, KMT2B, LAMP5, LEFTY2, LMO7, MAP1S, MYH2, MYPN, NMU, PELI1, PHB2, PPAT, PRMT1, PRRX1, PTK2B, RANBP3L, SF3B4, SHH, SKI, SLC12A7, SLPI, SPINK1, SRF, SYNCRIP, TACR1, TBC1D10C, TLR4, TTLL5, UCHL1, VAMP5, WNK4, ZMIZ2, ZNF675

Column: NIHMS1554664-supplement-Sup_DataSet_4.xlsx-GO_ADHD_AB-Unnamed_123
Genes (53): ACADM, AGAP2, CAPRIN1, CDK5, CHMP1A, CHST2, CLSTN1, CRH, DLC1, DNAH14, ECT2, EMG1, EML2, FGF18, GNAT1, HDAC1, IGFBP5, IL2, KCNJ10, KIF20B, KIF3A, KIF4B, MPST, MYO7A, MYOZ2, NR3C1, OTX1, PARP1, PDE6G, PINK1, POLR2L, PSMA8, PSMC3, RABEP2, RNF207, SAP130, SIX1, SNRPG, STEAP4, STK39, STXBP6, STYX, SUB1, TBC1D16, TLR2, TMEM214, TMOD3, TNS3, TRIM24, WFDC3, WWP2, YWHAZ, ZNF706

Column: NIHMS1554664-supplement-Sup_DataSet_4.xlsx-GO_ADHD_AB-Unnamed_124
Genes (53): ALDH1A1, CHUK, CLCN2, CLTB, DOCK10, DQX1, EIF6, FAM111A, FAM20C, GNAI2, GRK5, HMGCL, JUN, KDR, KHDRBS1, KIF18B, KLC1, KLF4, LEF1, LIF, LMBRD1, MACROH2A1, MAP1B, METTL3, MOSMO, NEUROG3, OS9, OTUD6B, PAXIP1, PCARE, PCDHB1, PINK1, PODXL, PRKAG3, RAC1, RAPSN, RBSN, RPS27A, RSPO2, SERPINB6, SLCO2B1, SMARCAL1, SMURF1, TBC1D10B, TCERG1, TCP1, TRMT5, UBE2Z, UNC13C, WFIKKN2, WFS1, WLS, WNT6

Column: NIHMS1554664-supplement-Sup_DataSet_4.xlsx-GO_ADHD_AB-Unnamed_125
Genes (52): ACTR10, ALS2CL, ARPC5L, ASB16, BMPR2, CENPE, CLCN3, DBNL, DHX9, DLX1, DLX2, ECD, GALE, GAPVD1, GCHFR, GPD2, GRB2, GRM8, HSPH1, KAT2B, KIF24, LGALS9, LUC7L2, MAPT, MFAP2, MOAP1, MYC, MYO1B, NFIB, PDGFRB, PHB2, PODXL, PRDM7, PSMD4, RAB31, RAB6A, RANBP17, RB1, RDX, REEP2, REG3A, ROPN1B, RPL5, SMO, SPINT1, STC1, STX8, SUMO1, TCAP, TUBGCP3, WNT1, ZNF350

Column: NIHMS1554664-supplement-Sup_DataSet_4.xlsx-GO_ADHD_AB-Unnamed_126
Genes (52): ABCG5, ACKR4, ACO1, AKR1A1, AMN, AP3B1, APTX, ARHGAP42, ATP2A2, BNIP2, CCDC66, CYP1B1, DAB1, ECE1, EFNA5, ERRFI1, FAM91A1, FNTA, HES1, HOXD11, HTR2B, IL10, ITGB2, KAT2B, KCNE2, KCNJ11, KDM4B, KIF21A, MAPT, MTSS2, NAB2, NEK4, NOTCH1, OTX1, PKN1, PSMB4, PTPN11, RNPS1, RPL23, SBDS, SDCBP, SERP1, SIN3A, SMC6, SMO, STAR, STIM2, STK38L, SYT9, TLR9, UHMK1, VAX2

Column: NIHMS1554664-supplement-Sup_DataSet_4.xlsx-GO_ADHD_AB-Unnamed_127
Genes (51): C3, CALM3, CDKN2B, CENPA, CSNK1E, CTNNB1, CWC27, DAB2IP, DLL4, DTX3L, EGR3, FAAH, HIKESHI, HOXD11, HYAL1, KIF18A, KIF5B, MACF1, METTL25, MYH8, MYLK3, NCKIPSD, NFE2, NPPA, NSG1, P2RX3, PHETA2, PIF1, PLPP3, PREPL, PRKAR2A, PRKG1, PRKG2, PTAFR, PTPRM, PYDC2, RDX, RGS2, RPL27A, SERPINE2, SGSM1, SHTN1, SINHCAF, SNX6, SPRY4, SYF2, SYT11, TSFM, USH1G, WLS, WNT6

Column: NIHMS1554664-supplement-Sup_DataSet_4.xlsx-GO_ADHD_AB-Unnamed_128
Genes (51): ABCC12, ABCD3, ARAP1, BMP10, CCKBR, CDK3, CLVS1, CRYGB, DNAI1, DSG4, DYNC2H1, EIF6, ENPEP, FOXA1, FZD9, GATA4, GNAT1, HOXD13, IGSF22, JOSD2, KIF23, LDLR, METTL16, MYH10, MYOCD, NCOA3, NRP2, NRXN1, ORMDL2, P2RY1, PARD3, PROX1, RAB3GAP1, RSPO1, S100A1, SMARCC2, SPTBN1, SRP19, STAT1, STAT3, STX3, SYT4, TBC1D16, THRB, TLR2, TNFSF14, TNNI3K, TPH2, TSNARE1, TUBGCP6, UBXN7

Column: NIHMS1554664-supplement-Sup_DataSet_4.xlsx-GO_ADHD_AB-Unnamed_129
Genes (50): ADAM10, ADAMTS9, AFG3L2, AGO2, ALDH1A2, ANKRD1, APOE, ARID1A, ASH2L, CADM2, CBLB, CDC42EP5, CHID1, CHRNB2, CNR1, CST8, CXCL8, DHX38, DLG5, DLX2, DNAH17, DUOX2, HNRNPU, HPX, IL10, ITPKA, KDM3A, LAMA5, LRIT3, MAP2K1, MFN1, MYH11, MYO1B, NKX2-6, PARD3B, PKD2, PRKDC, RB1, RGS4, RINL, RTN3, SDSL, SHISA2, SLC22A5, TRIM8, TUBA1B, UBXN1, USP22, YWHAB, YWHAZ

Column: NIHMS1554664-supplement-Sup_DataSet_4.xlsx-GO_ADHD_AB-Unnamed_130
Genes (49): ACTR2, AMIGO3, APOA1, ARG1, CACNB3, CALCA, CAV3, CHMP1A, CHRNB4, CKB, CSNK2A3, DAB2IP, DPP4, DUSP15, EIF4E, ENKD1, FASTKD3, FHL2, FOXA1, GAMT, GATA6, GRK2, HDC, KATNB1, KIF19, KIF3A, LPIN1, LRRC38, LRRK2, MAPKAPK3, MYO18B, MYO5C, MYSM1, PHF13, POLR2A, PPID, PSMF1, RHCG, RHOH, ROR2, RP1L1, SATB2, SREK1, SYT12, TCF12, TRAPPC6B, TRERF1, VAX2, ZC3H12A

Column: NIHMS1554664-supplement-Sup_DataSet_4.xlsx-GO_ADHD_AB-Unnamed_131
Genes (49): ANO3, ARFGEF2, ARRB2, ATP6V1B1, BCL2, BLOC1S1, CACNA1A, CALN1, CCT2, CSTL1, DDX19B, DOCK7, DSCAML1, DYNC1H1, ERBB2, FGF23, FOXJ1, GRB14, HOXB8, ITGAV, KIFC3, LRIT3, LRRC52, MED20, NCOR1, NSUN5, PAIP2B, RARA, REP15, RFTN1, RGS19, S100P, SAV1, SDCBP, SH3TC2, SLC22A12, SLC8A1, SRP68, TACSTD2, TAF1B, TBC1D28, TCF21, TCIRG1, TNNT2, TTBK2, UBC, USP1, VCPIP1, ZNF365

Column: NIHMS1554664-supplement-Sup_DataSet_4.xlsx-GO_ADHD_AB-Unnamed_132
Genes (48): ADAM17, AKT1, ARHGAP24, ARIH1, ATP5F1B, ATRAID, BMPER, CCAR2, CCDC88A, CCN2, CHRNA1, CRB1, CST11, CTSS, DENND5A, DLST, DYNC1LI2, GPR37L1, HHEX, HOXB5, IFNB1, INO80, KIF2B, LGALS7B, MAD2L2, MYOCD, NKX2-5, NLRP3, NOG, PHETA2, PKD2, PLXNB2, PRDM12, PRKCSH, PRRX1, RAB31, RALGAPA1, RBSN, SIX6, SLC2A5, SLC34A3, SMAD4, SOX4, STARD13, STRN, TBC1D10C, TBCC, TOPORS

Column: NIHMS1554664-supplement-Sup_DataSet_4.xlsx-GO_ADHD_AB-Unnamed_133
Genes (49): ACTG1, ADORA1, ALDH6A1, ATF2, ATP1B1, CDC20, CDH2, CLSTN3, CNOT1, CYS1, DNAAF1, DNAH10, DNAH8, GRB2, GTF2F1, HDAC1, HOOK1, HOXB3, KIF1C, KIF2C, KRAS, LAMA5, LRPPRC, MTCL1, MYL12B, MYO1G, NOS3, NRXN1, PCID2, PCP2, PDLIM4, PPIH, PRKAG3, PRKD1, PSMD6, SAMD9L, SATB2, SCARB2, SIK1, SLITRK6, SMAD3, STMN3, SYTL1, TBX1, TP53, TRIM28, TRPV4, U2AF1, ZFP36L2

Column: NIHMS1554664-supplement-Sup_DataSet_4.xlsx-GO_ADHD_AB-Unnamed_134
Genes (49): ABCG8, ADAR, ADIPOQ, AKT1, AKTIP, AOC3, ARHGAP1, ASS1, ATP8B2, CALR, CASQ2, CBX8, CNPPD1, CXCR2, DAB2, DNMT1, DYSF, EPAS1, FGF18, FLRT2, FPR2, GIT2, GOT1, GSAP, HNRNPD, HOXB1, IGF1R, ISG20, JCAD, KIF12, KIF13B, KIF1A, KIF25, MED1, MFN2, MICAL2, NR4A3, PDE6G, PIWIL1, PRDX5, SGCZ, SIPA1L1, SLC26A6, SNAPIN, STMN1, UCN, VAMP5, VDR, ZC3H12A

Column: NIHMS1554664-supplement-Sup_DataSet_4.xlsx-GO_ADHD_AB-Unnamed_135
Genes (49): ACAT2, AMIGO1, AMOTL1, ARAP1, ARHGEF15, ATF2, ATP6V1C2, BAP1, BCL2L12, CAND1, CCR1, CFL1, COG2, DCTN1, EML2, ETFBKMT, FSCN2, IQGAP1, KIF13A, KREMEN2, MAP1S, MFF, MIF4GD, MSX2, MYOM3, NEK2, NKX2-2, NODAL, NR4A3, NTRK3, PTEN, RAB39A, RPE65, SCRIB, SHISA9, SLC34A1, SMAD4, SMYD3, SUMO1, SYT2, TBC1D10C, TGFB3, U2AF1L4, UBE2V2, WDPCP, WNT2B, WNT7A, ZFP36L1, ZNF304

Column: NIHMS1554664-supplement-Sup_DataSet_4.xlsx-GO_ADHD_AB-Unnamed_136
Genes (48): ABCA12, ADIPOQ, AFG3L2, ANP32E, ANXA2, CAMSAP1, CD53, CDC25A, CLN3, CPO, DYNLRB1, DYNLT2B, ECHDC2, EPHA4, FGF3, FICD, FLCN, GAP43, GORAB, HNRNPR, HOXB8, IFI6, ITGAM, KCNIP2, KIF3A, KRT12, LLGL1, MAX, MGARP, MMP14, MYCL, MYCN, NFE2L2, NSL1, PML, PRKCD, PTPN6, RAB5A, RABEP2, RRP8, SPRED1, SRSF2, STAC3, STX6, STX8, TGFB1I1, TIGIT, TRIB1

Column: NIHMS1554664-supplement-Sup_DataSet_4.xlsx-GO_ADHD_AB-Unnamed_137
Genes (48): AGO3, ALG5, ANK2, ANKFY1, ARL6IP5, CASQ1, CAV3, CBLN2, CDH13, CENPF, CLDN5, COQ3, EYS, FURIN, GPER1, GREM1, GTF2F2, HAUS3, HOXB5, IQCF1, JUN, KCNJ5, KLF10, LAMB2, LRRK2, MAD2L2, MFAP2, MYO10, MYO7A, NT5C3A, P2RX2, PA2G4, PARK7, POGZ, PZP, RARA, RNF123, RUNDC1, SERPINE2, SIM2, SLC26A8, SMARCA4, SNRNP25, TBX3, TUBGCP2, TUBGCP3, VPS4A, YWHAG

Column: NIHMS1554664-supplement-Sup_DataSet_4.xlsx-GO_ADHD_AB-Unnamed_138
Genes (48): ALS2CL, AMT, ANXA2, ARL6IP1, ATOH8, CLIP1, CRTC3, CRYBA4, DNER, EGFR, EPHA7, ERBB2, FAT4, G3BP1, GATAD2B, GCC2, HDAC1, HOXB3, KCNH1, KDM5B, KIF14, KIF23, KIF4B, MACF1, MAGOH, MYO18A, MYOD1, MYOT, NODAL, NUMB, OTUD4, PCDH9, PRMT7, RELA, RHAG, RPS2, SELENON, SERPINF1, SIPA1, STAG1, STAT2, TBC1D28, TBX2, TRAF6, TRAP1, TWIST1, WFIKKN1, WNK2

Column: NIHMS1554664-supplement-Sup_DataSet_4.xlsx-GO_ADHD_AB-Unnamed_139
Genes (47): ACADS, ACTA1, AHI1, AP2A2, ARHGEF2, ARL2, ATP6V0D2, BCL2, BHMT2, CACNA1A, CACNB2, CDCA5, CLTC, DAG1, ECE1, EFNA1, ELMOD2, FOXO3, GLP1R, HAUS5, HOXB1, IFT172, IGF2R, JUN, KDM1B, KIF14, KIF3A, METTL16, MYBPC1, MYO5A, PARN, PDPN, RIDA, RIPK3, RNF2, RNF34, ROBO2, SNCA, SORBS3, SORT1, SULF2, TBC1D9B, TUBA4A, VIL1, WASHC4, ZFYVE9, ZNF326

Column: NIHMS1554664-supplement-Sup_DataSet_4.xlsx-GO_ADHD_AB-Unnamed_140
Genes (46): ABCB9, ACVR2A, ADRA1A, AGT, APP, ARHGDIG, BCL2, BHMT, CAMK2D, CCR6, CNGA1, CWC22, DAB1, DUSP1, DYNC2LI1, EPHB2, FASLG, GRB7, ITGB1BP1, KCNC2, MAP1B, MEF2D, MTDH, NACC2, NRL, OTUD1, PARP10, PCDHB13, PEMT, PHETA1, PLCB1, POR, PTK2, RNF111, RPL4, RYR1, SARDH, SPRED2, TMEM165, TOB1, TUBGCP6, UVRAG, VANGL2, VPS36, ZFP36, ZNRF3

Column: NIHMS1554664-supplement-Sup_DataSet_4.xlsx-GO_ADHD_AB-Unnamed_141
Genes (48): ABRAXAS2, ACTN4, ANXA1, ATF4, AVPR1A, BBS1, BIN1, BIN3, C7, CALR, CDHR4, CLCF1, CNTN2, CNTRL, CPLX2, CRB2, DHX37, FNTB, HOXA7, INO80, KCNJ8, KMT5C, LSM6, MAD2L2, MTHFD1L, NACA, NEK6, NPC1, PFKFB2, PGAM5, PKDCC, PLPPR4, RAB1A, RD3, RGS7, ROBO1, RPS11, RUNDC1, SCAMP5, SKI, SNAPIN, SPINK2, SPRY2, SYT11, TAF5, TRIM71, USP19, WNT2B

Column: NIHMS1554664-supplement-Sup_DataSet_4.xlsx-GO_ADHD_AB-Unnamed_142
Genes (46): ABCA4, ACTR2, ADORA2A, AKT1, APAF1, ARF1, ARHGAP30, ATG9A, CEBPB, CNOT12, CRIPTO, DDX4, DNAI1, DYDC2, F11R, GHSR, HTR3A, JUND, KEL, KNSTRN, KRT17, LRP4, MAPKAP1, MTRR, MTUS2, NEK6, NOTCH1, PCDH18, PDE4D, PLEKHG5, PROX1, PRR5-ARHGAP8, PSMC3, RAB11B, RAB11FIP5, RAD23A, RPL13A, RPL15, SETDB2, SLC22A3, SLU7, SOX11, STAM, SYT15, TGFBR2, ZNHIT6

Column: NIHMS1554664-supplement-Sup_DataSet_4.xlsx-GO_ADHD_AB-Unnamed_143
Genes (45): ANKRD1, ARAP1, ARID1A, BICC1, CACNG2, CCM2, CHAC1, DNAI4, DR1, DYSF, ELMOD2, EPHA2, HELZ2, HNRNPK, KCNJ10, KIF1C, LIN7C, LRPPRC, LRTM1, MEN1, MTA2, MTOR, MYH8, NAGK, NR4A3, NTF3, ORMDL1, PDGFRA, PGF, PIK3CA, PTEN, PTPRT, RDH10, RORB, RPL11, SENP8, SKP1, SLC5A12, SPRY1, SRP72, SYS1, TBC1D8, TOR1A, TRIB1, ZYX

Column: NIHMS1554664-supplement-Sup_DataSet_4.xlsx-GO_ADHD_AB-Unnamed_144
Genes (44): ABCA9, ADAM12, ANXA1, ARAP1, ATP6V0E1, ATXN2, AZIN2, CDKN2D, CRYBB2, CRYGD, EGR2, EIF2AK4, FER, FOXH1, KIF11, LRRC10, MBD2, MCEE, MTUS1, MYH10, MYOG, NEK9, NKX2-1, NPLOC4, PDZK1, PITX2, PLXNB2, PRPF18, PSMD1, PTPN11, PTPRO, RCOR3, RINL, RPS8, SAMD9, SCG2, STIM1, STX17, STX6, SYT8, TAF10, TAF4, TBX2, TMEM108

Column: NIHMS1554664-supplement-Sup_DataSet_4.xlsx-GO_ADHD_AB-Unnamed_145
Genes (43): ADAM17, APPL2, ARL3, ATP5MC3, BST2, CACNB3, CALD1, CDC16, CLDN1, CORO1B, DCHS2, DUSP1, EPHA7, F13B, F2, FXR2, GATA4, GLYAT, HHIP, HOXC11, LRRK2, MTF2, MYBPHL, NCAPD3, OLFM3, PAK1, PLCB1, PPARA, PROX1, RTP1, SMAD3, SNCA, SNRPD1, STC2, SYT3, TBX4, TGFB3, THUMPD3, TJAP1, TPT1, TRAF6, TRERF1, TRIM28

Column: NIHMS1554664-supplement-Sup_DataSet_4.xlsx-GO_ADHD_AB-Unnamed_146
Genes (43): ACVR2A, ARID1A, ATP5PF, CCDC62, CLEC3B, DCAF6, DRD2, ESRRB, FZD8, GDF11, GOT2, GPX1, GSX2, ILF3, ITGB1, KCNE4, KIF1A, KIF20B, LRRTM2, MAGI2, MBD6, MCL1, MMRN2, MYC, MYH11, NR1H2, NR4A3, PCDHB11, PIWIL4, POU4F1, PTK2B, RAB30, SELENOK, SFN, SHH, SRRM2, SSPN, STIL, TBC1D26, TBC1D28, TBK1, TRPV3, WASHC4

Column: NIHMS1554664-supplement-Sup_DataSet_4.xlsx-GO_ADHD_AB-Unnamed_147
Genes (43): AHI1, AKAP6, ATP6V1C1, CENPE, CENPF, CHRM1, CNTN2, DBNL, HELLS, HNMT, HPGD, INHBA, INO80C, KCNJ2, KLHL41, KNG1, KNL1, MAP1S, MBP, MTO1, MYO18B, NGDN, NOS3, NT5C, OTUB1, PFKM, PROX2, PRUNE1, PSMC3IP, PTPN1, PTPRM, RUBCN, SF1, SRGAP1, STING1, SYNE3, TEX14, TPBG, TRIM21, TTC21B, UBE2U, VPS16, YAP1

Column: NIHMS1554664-supplement-Sup_DataSet_4.xlsx-GO_ADHD_AB-Unnamed_148
Genes (42): AGT, APOE, ARL8B, BCL2L14, CAMSAP1, CDC40, CIB1, CLDN16, CTNNB1, DAW1, DRD3, GABPA, GDF9, GDNF, GJA1, HOMER1, IDUA, IFT172, JUN, JUP, KIF21A, MIEF2, NUP43, OBSL1, OLIG1, PCDHA8, PIK3R4, RAF1, RARA, RHOB, RPS6KC1, SDK1, SIPA1L1, SMYD5, SNCA, SPTBN5, SUPV3L1, TTLL5, TWIST1, USP39, VAMP2, ZNF541

Column: NIHMS1554664-supplement-Sup_DataSet_4.xlsx-GO_ADHD_AB-Unnamed_149
Genes (41): AHCYL1, ATAD2, ATP6V1A, CALR, CDC42SE1, CITED2, CLEC14A, CNKSR3, CREB1, DRC2, EDN3, EME1, FBLN7, GABRA2, HDAC2, HNRNPU, HOXC11, IFITM2, LBX1, MAPK8IP1, MASTL, MYC, NAF1, NCMAP, PCDHA7, PNKD, PPARG, PSRC1, PWP1, RAB1A, RBPJ, RPLP2, SERPINF1, SESN2, SNAI1, SNRNP48, STAM, SYBU, TGFB3, TNIP2, TUBGCP2

Column: NIHMS1554664-supplement-Sup_DataSet_4.xlsx-GO_ADHD_AB-Unnamed_150
Genes (41): ADRB2, AP2A1, ARHGEF15, BBS2, BBS4, CLIP1, COL1A2, CREB3L1, CRY2, DDAH1, DNAH3, ECHS1, ECPAS, ESRRB, FOXC2, HMGN3, HOOK1, IFNLR1, IL13, KIF20B, MAP2K1, MTRFR, MYOF, NTRK2, PCDHA5, PER2, PHLDB2, POU3F2, RPS27, SCO1, SDC4, SETDB2, SLC4A3, TEX14, TFAP2A, THY1, UCHL1, USP39, VIP, WNT1, ZNF746

Column: NIHMS1554664-supplement-Sup_DataSet_4.xlsx-GO_ADHD_AB-Unnamed_151
Genes (41): APC, ATP5MC1, BMP4, DRD1, EGFR, FGF2, GET1, HABP4, HNRNPH1, HTRA1, IL13, INO80E, KIFC3, LAX1, LPP, LRRC4C, MYH2, NIBAN2, NPM2, OBSCN, PCDHA2, PLCG2, POLR2A, PROM2, RAB3B, RAN, RDH10, RUNDC1, SLC30A3, SNAI1, SP1, SPINK5, SRD5A3, SULF1, SVBP, TCF21, TENT4B, TLR4, TTLL9, USP8, WNT7A

Column: NIHMS1554664-supplement-Sup_DataSet_4.xlsx-GO_ADHD_AB-Unnamed_152
Genes (42): ACTC1, AGTPBP1, BBS7, CALR, CCAR2, CHML, CXADR, DERL1, DNM3, DOC2B, DRD2, FBN1, FOXO3, GFAP, GPSM2, HAUS8, HNRNPF, IFIT1, IL1B, LAMTOR5, NPLOC4, OTOA, OTUD3, PAX8, PCDHA1, PPAT, PRELID1, PTPRN2, RBBP6, RHOT2, ROR1, RPS3A, SCARB2, SOX4, TACR1, TBX2, TLK2, TRARG1, TRMO, WBP2, YAP1, ZFPM2

Column: NIHMS1554664-supplement-Sup_DataSet_4.xlsx-GO_ADHD_AB-Unnamed_153
Genes (41): ADRB2, AGAP6, ARHGAP26, ATP13A2, BTBD9, CDKN2A, CDKN2C, CHAF1B, CIB1, CMTR1, DRC4, FOXA2, GATA2, GJA8, GPS2, HYAL3, KIAA0319, KIF3A, KIRREL3, LGALS7, MAPK7, MKKS, MPST, NGF, PEX5, PHETA1, POU3F1, PRG3, RAB11FIP5, RARA, RUNX2, SEPTIN7, SF3B5, SHROOM3, SLC23A1, SLC26A2, SLC9A2, SMAD6, TRIM32, TTN, USP38

Column: NIHMS1554664-supplement-Sup_DataSet_4.xlsx-GO_ADHD_AB-Unnamed_154
Genes (41): AASDH, ABCB6, ACTG1, ADGRL3, ALAD, ARHGAP19, ASXL1, BECN1, CEP350, CLTA, DFFA, EGR3, FZD7, G3BP1, HNRNPA3, HPCA, IRF4, ISG15, KCNMA1, KIF2B, LEF1, LIN28A, LPIN3, MAPT, NDUFA13, NEK6, P2RY12, PAX1, PKN1, RECQL4, SMAD3, SORL1, STRA6, TENM3, TST, TUBG1, UBAC2, USP50, UVRAG, VPS37B, WNT1

Column: NIHMS1554664-supplement-Sup_DataSet_4.xlsx-GO_ADHD_AB-Unnamed_155
Genes (41): ADGRB1, APOBEC3A, BMP4, CCDC40, CIT, CRK, CSN2, CYP19A1, DGKI, DNER, DRAM2, EDN2, EGF, FEZ1, FOXH1, GNA12, GPM6A, KIFC3, KLHL40, LSM3, MAP1B, MTERF4, NKX2-2, NR4A3, PCDHA13, PFKFB2, PLSCR1, PTAFR, PTCD3, RAB1A, RBBP4, RFXAP, RTP5, RXFP1, SIPA1, SMURF1, STING1, THADA, TPMT, TTLL4, USP32

Column: NIHMS1554664-supplement-Sup_DataSet_4.xlsx-GO_ADHD_AB-Unnamed_156
Genes (41): ACSL3, ANK3, APOBEC3F, ARL2, ARL3, BCAS3, BMP2, BRAF, BTBD6, CCBE1, CD55, CEP131, DNAJC13, EGFR, ESRRB, GIPC1, GPHRA, HFM1, INHBA, INPP5F, LGR5, MED6, MYO1G, NRG1, OS9, P2RY1, PCDHAC2, PER2, PIN1, PLRG1, PPP1CA, RELN, RPL14, SELENOS, SLC34A2, SOX9, TADA3, TGS1, TIRAP, VASN, ZNF385A

Column: NIHMS1554664-supplement-Sup_DataSet_4.xlsx-GO_ADHD_AB-Unnamed_157
Genes (40): ADRA2A, AKAP9, ALKBH8, ARL6IP1, ASXL1, ATP6V0B, ATXN2, CDK5RAP2, CEP55, CX3CR1, DHX57, DLG5, DYM, FAF1, FOXN4, GAD1, LAMA2, LPIN1, MDM2, OVOL2, PAX8, PPIH, PRKAA1, PRKD1, REEP2, RPS26, RSU1, SCARF2, SDC4, SKI, SOD1, SP3, STC1, SYNJ1, TAF12, TBC1D26, TUBA1B, TWIST1, USP8, ZNF502

Column: NIHMS1554664-supplement-Sup_DataSet_4.xlsx-GO_ADHD_AB-Unnamed_158
Genes (40): ACTC1, ACVRL1, AGT, AP1AR, APP, ARHGAP8, ATP6V0D1, CAPN5, CIB1, DHCR7, DTX1, EEFSEC, FASLG, FNTA, GART, HDAC2, INSIG2, IVD, KIF12, KIF5B, MKKS, MVB12A, MVB12B, NCOA3, NFYB, NOCT, PCDHAC1, PFDN5, PLCE1, PLCG1, POU4F1, PRPF8, PSMD6, PSRC1, PTEN, RPL37A, RTF1, SGCE, TAL1, UBE2L3

Column: NIHMS1554664-supplement-Sup_DataSet_4.xlsx-GO_ADHD_AB-Unnamed_159
Genes (40): ARHGDIG, ATP6V0C, BBS4, CALM3, CDO1, COL3A1, DAG1, DDX23, DOCK4, GRID2, IL6R, KIF15, MED1, MYO1C, MYO1F, NAV1, NBAS, NF1, PAK1, PARD6B, PCBP2, PCDHA11, PIWIL1, PLPP7, RBBP4, RBP4, SDC4, SERPINE2, SLC8A2, SOD1, SORBS3, SP1, SPAG8, TAF5L, TCF15, THUMPD2, TRIAP1, UNK, USP19, WDFY2

Column: NIHMS1554664-supplement-Sup_DataSet_4.xlsx-GO_ADHD_AB-Unnamed_160
Genes (40): ADARB1, APOE, ARFGAP3, DHX9, DOP1B, EIF5A, FBXL5, FBXO11, FGF2, H3-3A, HEG1, HES5, HMGB1, HOMER1, HOOK1, IL10, ING2, ITGB2, KIF13A, LMNA, PCDHA10, PDE3B, PEX14, PLA2G1B, PML, PTH1R, RFC4, RPL23A, RPS3, SART1, SIX1, SOX9, STAMBP, TADA2B, TMOD2, TRIM6, UBE2H, VASP, VPS33A, WNT1

Column: NIHMS1554664-supplement-Sup_DataSet_4.xlsx-GO_ADHD_AB-Unnamed_161
Genes (40): ABCE1, ADAM9, AKT1, BIN1, BMP4, BOLL, BPIFA1, CADPS, CALM1, CASQ2, CD300LG, CRY2, DLL1, EREG, FARP1, FOXA2, FRAS1, FUT5, GREB1L, HYOU1, KIF2C, MAML1, MED4, MYO7A, MYOD1, PCDHA12, PGAM5, RAB20, RCE1, RIDA, SACK1C, SEMA4A, SMAD2, SMO, SNRPE, TET1, TPGS2, TRH, USP7, YY1AP1

Column: NIHMS1554664-supplement-Sup_DataSet_4.xlsx-GO_ADHD_AB-Unnamed_162
Genes (39): ACTL6A, ADCY10, APC, BECN1, CASQ1, CCDC40, CSRP3, DDX41, DNAJC1, DPH2, ENPEP, EPHB4, FEZF1, FLRT3, HNRNPU, HOXA7, ITGB1, KIF6, LDLRAD4, LPAR3, METTL5, MTOR, NIPA2, NUMA1, PBRM1, PCBP2, PCDHGB6, PKD2, PSMD1, PTX3, RPL10A, SCGB3A1, SESN2, SHANK2, SOX11, SOX9, TSKS, UTRN, YTHDF2

Column: NIHMS1554664-supplement-Sup_DataSet_4.xlsx-GO_ADHD_AB-Unnamed_163
Genes (39): ABCA1, ABCG2, ARRDC4, AZIN1, BECN1, BHLHE23, CAST, CCBE1, CEP162, DDRGK1, EIF2S1, GATA4, GPATCH3, H2AZ1, HOXD3, IDO1, KLF4, KNCN, LGR5, NF1, NPHS1, NUSAP1, OLIG2, OVOL2, P2RY6, PARP2, PCDHGA7, PIN1, PRDM5, PTK2, SF3A3, SMAD4, SNAPIN, SYS1, TOMM20, TOR1AIP1, TWF1, TWIST1, ZC3H12A

Column: NIHMS1554664-supplement-Sup_DataSet_4.xlsx-GO_ADHD_AB-Unnamed_164
Genes (39): ADAM17, ADGRF1, ARRB1, CARD16, CEBPB, CNTF, CTIF, DDR2, ENPP6, EPHA2, ETFBKMT, FGF23, GCNT3, GNAI1, GOLPH3L, HACL1, HAND2, HOXD9, HTRA4, KIF23, KIF27, MAP7, MKKS, NIBAN2, NOG, PAX8, PCDHGA6, PML, RACK1, S100A2, SELENON, SNRNP35, SPAG16, TAF1L, TNNI3, TRAP1, UBE2J1, USP25, VCPIP1

Column: NIHMS1554664-supplement-Sup_DataSet_4.xlsx-GO_ADHD_AB-Unnamed_165
Genes (38): ARL14EP, ATP8B2, BCL10, CCT7, CITED2, COLQ, DAGLB, DIO2, DPH6, DPP4, DYNC1LI1, GAMT, GDF5, GOT1, HOXD10, INO80, INSIG2, IQGAP1, LARP1, LIMS1, MGAT1, NEXN, NR5A1, PCDHGA8, PDZK1, PI15, PRPF39, PSMC3, PTPRD, SETD1B, ST8SIA2, TRAF2, TRAF6, TRIM24, TRIM59, TUBGCP4, VANGL2, WNT7B

Column: NIHMS1554664-supplement-Sup_DataSet_4.xlsx-GO_ADHD_AB-Unnamed_166
Genes (37): ATP9B, CLDN1, DYNC1LI2, EGR2, FMN2, GNA13, HOXD11, KCNA5, KNSTRN, LNPK, MAP3K3, MCCC2, MED1, METTL21C, MSX1, MYH15, MYOCD, NPPA, ONECUT1, PCDHGA11, PIN1, PRKACB, RNPC3, ROCK2, RPS29, RUVBL1, SDCBP, SH3GL3, SIX1, STK40, SYTL3, TADA1, TBXT, TFAP2A, TTLL7, WEE2, WNT3A

Column: NIHMS1554664-supplement-Sup_DataSet_4.xlsx-GO_ADHD_AB-Unnamed_167
Genes (37): ADA, ARPP19, ATP1A1, BMP10, BMP2, CLPX, CNN1, DDX54, ENOSF1, FIS1, GJA1, GPER1, GREB1L, HNRNPK, HOXD13, KCNE3, LMO4, LRPPRC, NWD1, PCDHGB4, PIWIL4, PTK2B, RAD23A, RRAGA, SH3GL1, SKIC8, SMO, SORL1, SOX18, SPINK13, TICAM1, TMEM108, TMF1, TTLL4, UBB, WNT7A, YAP1

Column: NIHMS1554664-supplement-Sup_DataSet_4.xlsx-GO_ADHD_AB-Unnamed_168
Genes (36): ALG10B, ANAPC13, ANK2, ATF4, BFSP1, BHLHE41, BMPR2, BRDT, CKAP2, CLDN23, CYP1A2, DAB2, DLL4, EPHB1, EPHX2, FOS, HOXD10, HRC, KATNAL2, KLHL40, LMOD3, MAP2K5, NOS3, OSR1, PDGFA, PEX26, PHOX2A, PRKCI, PUM1, SCLY, SF3B3, SIAH2, SMAD4, SNX27, SPINK8, TRIM54

Column: NIHMS1554664-supplement-Sup_DataSet_4.xlsx-GO_ADHD_AB-Unnamed_169
Genes (37): ADAMTSL2, AGO4, ALDH1A2, ANO7, APOBEC3D, CDK5, E2F8, GCSH, GDF7, GRIN1, HOXD13, IAPP, INPP5K, KCNH1, KIF11, KIFC2, LMOD1, PCDHGB7, PKN1, PRKRIP1, PRPF40A, REN, ROPN1L, RPL30, RPL41, SALL2, SHMT2, SIX3, SLC2A2, SMAD1, SPRY2, TBC1D20, THBS1, TIAM1, TIMP4, TRPM4, ZNF580

Column: NIHMS1554664-supplement-Sup_DataSet_4.xlsx-GO_ADHD_AB-Unnamed_170
Genes (35): ALDH7A1, ANO6, ARL3, CCNT1, CD320, DNAAF11, EMP2, FGF2, FZD1, HCRTR1, HIKESHI, HTRA3, IKZF4, LEF1, MAN1A2, MAX, MYO10, NPTN, NRG1, ODF2, OSR1, PCDHGB1, PIMREG, PITX2, PLB1, RHOB, RIDA, RPS28, SMAD3, SMAD4, SYNCRIP, TNNT3, TWSG1, USP18, ZNF830

Column: NIHMS1554664-supplement-Sup_DataSet_4.xlsx-GO_ADHD_AB-Unnamed_171
Genes (36): ACTC1, ALDH3B2, ATP5PD, BMPR2, CAPRIN1, CCNT1, CCR2, CD27, CDK5RAP2, CDKN2D, DEDD, DLL4, ERFE, EXOSC9, FOXA1, GATA5, GATAD2A, GET4, GHRL, GPX1, HSPD1, KIF20B, LAMTOR1, LIME1, PCDHGA3, PDGFD, PNMT, PRKN, SHH, SIX1, SLC25A32, SLC6A20, SLIT2, SMARCC2, SYBU, WDPCP

Column: NIHMS1554664-supplement-Sup_DataSet_4.xlsx-GO_ADHD_AB-Unnamed_172
Genes (36): AARD, ACKR3, ADAMTS16, ADCY4, AGTR1, ALDH1A2, ANK3, BCL11B, CDK4, CENPE, CHMP4A, CKMT2, CTNNB1, CXCR4, F2, FEZ1, FOXJ1, KIF12, LMBRD1, LPIN3, LRG1, MIS18BP1, MYORG, NCOA3, NRG1, PCDHGA9, PINK1, PRDM15, PSMD13, RB1, RPL8, SCAF8, SERPINA10, SLC18A2, SLC9B2, TNFSF12

Column: NIHMS1554664-supplement-Sup_DataSet_4.xlsx-GO_ADHD_AB-Unnamed_173
Genes (35): APOA2, ARHGEF11, ATXN1L, CFL2, CHRNA10, CRIPTO, DCTN3, DLG2, DMRTC2, DMWD, EAF2, ESR2, F2RL2, GABARAPL1, GATA5, IMPA1, ING2, ITGA5, KCNE1, KIF5C, KLHL3, LRP8, PCDHGB3, PDE3A, PML, PPIL3, RAB5A, RAMP3, SGO1, SHC2, SMARCA4, SMPD2, TRERF1, VTI1A, ZNF219

Column: NIHMS1554664-supplement-Sup_DataSet_4.xlsx-GO_ADHD_AB-Unnamed_174
Genes (34): ACKR2, ACO1, AMIGO1, ANO4, ATP5ME, BICD1, CCAR2, CEBPA, COL5A1, DHX9, DNMT3L, FOXP2, FURIN, FZD1, GTF2A2, ISY1, KIF21A, KIF3A, KLC4, LYVE1, MAU2, NCSTN, NMUR2, PDCD6, RSPO2, RUNX2, SLC6A18, SLIT2, STAT3, STX3, TNNI3, TSC1, USP7, WFIKKN2

Column: NIHMS1554664-supplement-Sup_DataSet_4.xlsx-GO_ADHD_AB-Unnamed_175
Genes (31): ADAMTS16, ASAP1, ATP8A2, AVPR1A, BARX1, BBS2, CARM1, CHD3, CHMP2A, DST, GALR2, GAS2L3, HSD17B4, IGF2BP1, ITPR2, KIF13A, LAMA5, LEMD3, MCRS1, NCOA2, NIBAN1, NOL3, NOTCH1, PRKCSH, RER1, SIN3A, SLC29A4, SMAD3, TMEM108, TWSG1, XIRP2

Column: NIHMS1554664-supplement-Sup_DataSet_4.xlsx-GO_ADHD_AB-Unnamed_176
Genes (30): ANK2, ARPC2, ARRB2, ATP13A2, ATP7B, BPTF, CHRM3, CHSY1, CLSTN2, DLL4, DNAI4, FRS2, KLHL3, LATS1, LPIN1, PAK1, PRDM16, PRKCA, PRRT2, RC3H1, RITA1, SCN5A, SLC4A2, SMAD2, SOX9, SUPT3H, TGFB1I1, TRIM28, TUBB2A, ZEB2

Column: NIHMS1554664-supplement-Sup_DataSet_4.xlsx-GO_ADHD_AB-Unnamed_177
Genes (31): ALDH1A2, APP, ATF7IP, BRCA2, CEMIP2, CER1, CHMP1A, CX3CR1, DFFA, EIF4E2, FZD6, GREM1, GRSF1, INO80E, KCNJ2, LATS1, LRRC55, MARCHF1, MTF2, MYH8, MYOCD, NFASC, NFATC1, PPP1R9A, PSMD12, ST14, TEKT5, TTF1, TUBB2B, VPS37A, YES1

Column: NIHMS1554664-supplement-Sup_DataSet_4.xlsx-GO_ADHD_AB-Unnamed_178
Genes (31): ABCG4, AKT1, BBS4, CABYR, CIDEA, DFFB, DLG5, FBXO22, FGD2, GDNF, HAUS8, IGF2BP3, INSIG2, KALRN, KCNC2, KIF3A, MAEL, MDM4, MICAL2, MYBPH, NOTCH1, NRL, NUMA1, PLA2G6, RAB38, RPL9, SDS, TAF4B, TRAF3, UBQLN4, XKR8

Column: NIHMS1554664-supplement-Sup_DataSet_4.xlsx-GO_ADHD_AB-Unnamed_179
Genes (30): ACP4, ADAMTS12, AMOTL1, ANXA5, CARM1, CARNS1, CHD3, CHRNA10, CHRNB2, CLVS2, DNAAF1, DRD1, EID2, EXOC4, GRIN2C, GSC, IGF2, IREB2, KATNB1, KIRREL3, MED1, METTL25B, MYH10, MYH11, NT5E, NUSAP1, RAB3B, RARA, SLC12A5, SYNJ1

Column: NIHMS1554664-supplement-Sup_DataSet_4.xlsx-GO_ADHD_AB-Unnamed_180
Genes (30): ABCD2, AMN, ARID5B, CCNA1, COL5A1, EDNRA, EGFR, GLS2, ITGA2, JUNB, KIF23, KIFC3, LLGL1, NLGN1, NPY2R, PLCG1, RARA, RERE, ROCK2, RPL11, RPL23, SETDB1, SHANK1, SNF8, SOX11, STIM1, TACO1, UBXN1, UCHL1, WNT2B

Column: NIHMS1554664-supplement-Sup_DataSet_4.xlsx-GO_ADHD_AB-Unnamed_181
Genes (30): ANKLE1, ATP6V0D2, CCSAP, CHD2, DLG5, DRC4, ECM1, EPRS1, ESCO2, FAM89B, FOSB, GCM2, GJA1, GLUL, HAUS2, IL6ST, KDM6B, KIF3A, LRP4, MAPKAPK2, PRDM16, RBPJ, RPS14, SCNN1G, SHANK2, SLC30A1, SMYD2, SPART, STAC3, TRIM22

Column: NIHMS1554664-supplement-Sup_DataSet_4.xlsx-GO_ADHD_AB-Unnamed_182
Genes (30): ARL6IP1, ASTN2, ATP2A2, ATP8A2, BCL10, BIN1, CYP4F2, DAPL1, DLC1, ENC1, FOXA2, HHEX, JUN, KIF2B, LRRC49, MT2A, MYO1A, NFIA, NINJ1, NPL, NUMB, PARP1, PTPRO, SHOX2, SPAG17, SPX, TBC1D14, TBX3, VPS11, WNT9A

Column: NIHMS1554664-supplement-Sup_DataSet_4.xlsx-GO_ADHD_AB-Unnamed_183
Genes (30): ADORA1, AHSG, ALDH1L2, ARL8B, BCAS3, BMP6, BPTF, CAMKMT, CXCL10, CYP4A11, DAND5, DCAF6, DHX36, DNAAF1, DNAJC1, EPHB2, FCGR1A, FMN2, FSHR, GDF11, GPR18, LMNA, MYBPC3, NKX2-2, NPHP4, NTNG1, PCNA, SLC4A2, STX3, TUBGCP4

Column: NIHMS1554664-supplement-Sup_DataSet_4.xlsx-GO_ADHD_AB-Unnamed_184
Genes (29): AHI1, ANGPT1, CA4, CCK, CEBPB, DSC2, KIF5A, LMX1A, METTL21A, MICAL2, MKKS, NCBP1, NR1I3, NUDT15, OPRL1, PAH, PENK, PSRC1, RARA, RMDN3, RUVBL1, RYBP, SNCA, TBCD, VIPAS39, VPS28, WNT10B, WNT3A, YWHAZ

Column: NIHMS1554664-supplement-Sup_DataSet_4.xlsx-GO_ADHD_AB-Unnamed_185
Genes (30): ADAMTS1, AGXT, CACNB3, CAV3, CHRNB1, COPS9, DNHD1, DTNA, FAM86B2, HEY2, HNRNPK, HYDIN, ID1, LRRTM1, MAD2L1, MTHFS, MYC, MYO1F, NODAL, NPSR1, PTPN22, SERPINF1, SLC25A23, SPIRE1, TNFAIP8, TTLL7, USP21, VPS26B, WNT2B, ZNF385A

Column: NIHMS1554664-supplement-Sup_DataSet_4.xlsx-GO_ADHD_AB-Unnamed_186
Genes (30): AMT, AQP2, ARF6, ARNT, CABLES1, CDH2, CHP1, CPEB2, DYNC2LI1, EMX1, FIGN, FLCN, FZD1, GAD2, GPCPD1, LRP4, MYCN, MYO1E, NES, P2RX4, PDLIM5, PEX14, RABGAP1L, RARG, SNCG, SPINK7, STX5, TENT2, UBA2, ZNF703

Column: NIHMS1554664-supplement-Sup_DataSet_4.xlsx-GO_ADHD_AB-Unnamed_187
Genes (30): AKAP13, ALDOB, ATP8A2, B2M, CD34, CDCA8, CLDN5, DDX28, ECE2, FZD5, HEY2, KAT5, KCNJ11, KIF2C, LRP4, LRPPRC, MYO1E, NR1I2, PCDH8, RNF138, S100A9, S1PR4, SHH, SKI, SLC3A2, SORL1, THRA, TLK2, TMEM163, WDR19

Column: NIHMS1554664-supplement-Sup_DataSet_4.xlsx-GO_ADHD_AB-Unnamed_188
Genes (29): ALDH1B1, AP3S2, APC, APLNR, CCR7, CDKN2A, CLASP2, DYSF, EPHB2, FMC1, GJA1, GRHL3, LMOD2, MTDH, NAALADL1, NFASC, NR1D1, P2RX2, PRUNE1, RELA, RUVBL2, SETDB2, THBS1, TLR6, TRIM54, TRMT10A, WNT9B, WWOX, YWHAB
